Paper: PMC10781471
Gene lists read by software from the paper's tables and supplementary files (Rummagene). Names were converted to human gene symbols, whatever the organism studied; row order is not kept.

Column: aging-15-205330-s004.xlsx-Sheet1-Supplementary_Table_3_Analysis_of_the_model_genes_in_the_signature_using_the_BP_network_and_visualized_the_network
Caption: in the signature using the BP network and visualized the network (Figure 4A and **Supplementary Table 3**)
Genes (252): ABCC1, ACADL, ACADM, ACADS, ACE, ACSL4, ACTA1, ACTN2, ADAMTS13, ADH1A, ADM, ADRB1, AGRN, AGTR1, ALDH2, ALDH3A1, ANGPT2, ANXA2, APOE, AR, ASPA, ASS1, ATF3, AURKA, BACH2, BCHE, BDKRB2, BGLAP, BIRC5, BMP4, BRCA2, BSG, C5AR1, CALR, CASQ2, CCL2, CCL3, CCL4, CCNA2, CCNB1, CCNF, CD34, CD4, CD69, CDC25C, CDK1, CDKN2A, CDKN2B, CDKN3, CHEK1, CHGA, CHKA, CLIC1, COL2A1, COX6B1, CPT1B, CPT2, CTLA4, CXCL12, CXCL2, CYP17A1, CYP19A1, CYP1A2, CYP2B6, CYP2C19, CYP2C8, CYP2C9, CYP4F2, DBH, DMD, DNASE1, DNMT1, DRD4, DUOX1, DUSP1, E2F1, EDNRB, EGR1, ENO1, EPHX1, EPHX2, ESR1, ETFDH, EZH2, F8, FANCD2, FASN, FCGR2B, FOS, FOXM1, FOXO1, FRZB, FTL, FXN, G6PD, GADD45B, GADD45G, GAPDH, GBA1, GCDH, GCH1, GLA, GLS, GLS2, GPX2, GPX8, GSTA4, GSTM1, GSTM5, H2AX, HAMP, HAO1, HBA1, HBB, HGF, HMGCL, HMOX1, HP, HSP90AB1, HSPB1, HTR3A, IGF1, IGF2BP1, IGF2BP2, IL11, IL1B, IL1RN, IL2RB, IL33, IL6, IRAK1, ITGA2, JUN, JUNB, KCNJ5, KLF4, LCAT, LCN2, LDLR, LGALS1, LIN28B, LMNA, LOX, LPA, LPL, LRRK2, MAP2, MAP2K1, MAP2K3, MAPK11, MAPK12, MAPT, MBL2, MECOM, MICB, MKI67, MLYCD, MMP1, MMP14, MMP9, MSH2, MSRA, MT3, NAMPT, NAT2, NDRG1, NES, NGFR, NME1, NOS2, NOX4, NPM1, NQO1, NR3C2, NR4A2, NRG1, NTF3, NUDT1, OSGIN1, OXT, OXTR, PCNA, PDGFRB, PDGFRL, PDIA2, PIK3R2, PKM, PLA2G6, PLAU, PLCB1, PLG, PON3, POU5F1, PPOX, PRKAA2, PRKCB, PTGIS, PTGS2, PVALB, PYCR1, RAD51, RCAN1, SCARA3, SCN4A, SCN4B, SCP2, SELE, SELP, SERPINE1, SERPINH1, SHC1, SLC19A3, SLC1A1, SLC1A3, SLC7A1, SLC7A11, SMARCA4, SNCAIP, SOCS3, SORL1, SOX2, SPARC, SPP1, SQSTM1, SRC, SRXN1, STIP1, STK39, SYP, TEK, TERT, TGFB2, THBD, THBS1, TLR3, TLR4, TNFSF11, TNFSF4, TP73, TRAF2, TREM2, TRPV4, TUBA1B, TXN, TXNRD1, TYRP1, UCHL1, UCN, UGT1A1, VIPR1, VWF, XDH

Column: aging-15-205330-s003.xlsx-Sheet1-Supplementary_Table_2_Univariate_Cox_regression_demonstrates_98_genes_could_affect_patients_outcome
Caption: Univariate Cox regression demonstrates 98 genes could affect patients’ outcome (**Supplementary Table 2**)
Genes (253): ABCC1, ACADL, ACADM, ACADS, ACE, ACSL4, ACTA1, ACTN2, ADAMTS13, ADH1A, ADM, ADRB1, AGRN, AGTR1, ALDH2, ALDH3A1, ANGPT2, ANXA2, APOE, AR, ASPA, ASS1, ATF3, AURKA, BACH2, BCHE, BDKRB2, BGLAP, BIRC5, BMP4, BRCA2, BSG, C5AR1, CALR, CASQ2, CCL2, CCL3, CCL4, CCNA2, CCNB1, CCNF, CD34, CD4, CD69, CDC25C, CDK1, CDKN2A, CDKN2B, CDKN3, CHEK1, CHGA, CHKA, CLIC1, COL2A1, COX6B1, CPT1B, CPT2, CTLA4, CXCL12, CXCL2, CYP17A1, CYP19A1, CYP1A2, CYP2B6, CYP2C19, CYP2C8, CYP2C9, CYP4F2, DBH, DMD, DNASE1, DNMT1, DRD4, DUOX1, DUSP1, E2F1, EDNRB, EGR1, ENO1, EPHX1, EPHX2, ESR1, ETFDH, EZH2, F8, FANCD2, FASN, FCGR2B, FOS, FOXM1, FOXO1, FRZB, FTL, FXN, G6PD, GADD45B, GADD45G, GAPDH, GBA1, GCDH, GCH1, GLA, GLS, GLS2, GPX2, GPX8, GSTA4, GSTM1, GSTM5, H2AX, HAMP, HAO1, HBA1, HBB, HGF, HLA-A, HMGCL, HMOX1, HP, HSP90AB1, HSPB1, HTR3A, IGF1, IGF2BP1, IGF2BP2, IL11, IL1B, IL1RN, IL2RB, IL33, IL6, IRAK1, ITGA2, JUN, JUNB, KCNJ5, KLF4, LCAT, LCN2, LDLR, LGALS1, LIN28B, LMNA, LOX, LPA, LPL, LRRK2, MAP2, MAP2K1, MAP2K3, MAPK11, MAPK12, MAPT, MBL2, MECOM, MICB, MKI67, MLYCD, MMP1, MMP14, MMP9, MSH2, MSRA, MT3, NAMPT, NAT2, NDRG1, NES, NGFR, NME1, NOS2, NOX4, NPM1, NQO1, NR3C2, NR4A2, NRG1, NTF3, NUDT1, OSGIN1, OXT, OXTR, PCNA, PDGFRB, PDGFRL, PDIA2, PIK3R2, PKM, PLA2G6, PLAU, PLCB1, PLG, PON3, POU5F1, PPOX, PRKAA2, PRKCB, PTGIS, PTGS2, PVALB, PYCR1, RAD51, RCAN1, SCARA3, SCN4A, SCN4B, SCP2, SELE, SELP, SERPINE1, SERPINH1, SHC1, SLC19A3, SLC1A1, SLC1A3, SLC7A1, SLC7A11, SMARCA4, SNCAIP, SOCS3, SORL1, SOX2, SPARC, SPP1, SQSTM1, SRC, SRXN1, STIP1, STK39, SYP, TEK, TERT, TGFB2, THBD, THBS1, TLR3, TLR4, TNFSF11, TNFSF4, TP73, TRAF2, TREM2, TRPV4, TUBA1B, TXN, TXNRD1, TYRP1, UCHL1, UCN, UGT1A1, VIPR1, VWF, XDH
